Paper: PMC6220365
Source: Rummagene, which extracts columns of genes from supplementary tables. Genes are given as human symbols even where the study used another organism, and not in the table's order.

Column: Table_1.docx-0-Marker
Caption: acquisition. These panels contained 37 unique protein markers in total (see for details Table **S1**)  Click here for additional data file
Genes (24): CCR6, IL3RA, CR2, IL9, CLEC4C, CD8A, IL7R, CD24, CXCR5, MME, CXCR3, CCR10, CD14, CD19, IL17A, CD38, NCAM1, IL22, KLRB1, THBD, CD27, SIGLEC1, CD4, CCR4
